Paper: PMC7759504
Source: Rummagene, which extracts columns of genes from supplementary tables. Genes are given as human symbols even where the study used another organism, and not in the table's order.

Column: DataSheet_1.xlsx-Data-gene_code_ensembl
Caption: total of 336 peptides matching Uniprot identifiers were found in the CSF (Figure 1, **Supplementary Data 1**)  Click here for additional data file
Genes (268): TALDO1 CHI3L1 SHBG APOB C8A OLFM4 C1R CRISP3 FBP1 PROS1 GLRX GAPDH CALM1 ORM2 FGG CD177 PEBP1 LRG1 ARHGDIA APOA1 SERPINA7 APCS ACTBL2 S100A12 ACTB KLK6 RNASE3 CNN2 VIM PTX3 YWHAZ C9 SERPIND1 PSMA3 TMSB4X LCP1 RETN AHSG MMP9 PGK1 SERPINA1 EFEMP1 YWHAB CD163 H1-5 LTA4H AMBP APOD BANF2 ITGAM MPO PKM OGN HBD SERPINF1 ANXA1 PLG BPI G6PD A2M PGLYRP2 NAMPT LBP ALDOA LGALS1 A1BG AFM FBLN1 GDI2 CHI3L2 PADI4 GYG1 APOC1 PPIA CTSG CD44 H3C13 PLTP CAP1 CAMP IGFBP7 ACTC1 ENO1 LAMP2 SERPINA2 HPX S100A11 ANXA6 SERPINC1 ITIH4 CHL1 FAM81B ABCB6 H3C7 GC HP SPP1 ERN1 ORM1 LCN2 MYH9 RAP1B SCG3 PSAP CHGB CP CFI SERPING1 DCTN1 C7 CORO1A CLEC3B ALB ACTN1 JCHAIN IGFBP6 PGAM1 SAA1 CAT CA1 LYZ GSN HMGB2 F2 C1S DEFA1B CA2 SERPINB10 DDX55 TPI1 LDHA GSTP1 AZGP1 HBA2 IGLL1 ARHGDIB C8B AZU1 C4BPA SLC4A1 RPS27A IQGAP1 ITIH2 AGT PGD KLKB1 S100A9 NCAM1 TTR C1QA CD22 C4B CLU LTF HNRNPCL4 C8G GSTO1 PRDX2 APOA2 CST3 VASP ACTN4 CRP ANXA5 CRK ARG1 RNASE2 F10 CTSD APOE DKK3 CLC PON1 TKT C1QB H4C14 S100P ARPC5 C6 KNG1 FLNA ARPC1B HSP90AA1 HRG CA12 C3 FN1 GCA CDA IGLL5 FGB CDC5L HMGN2 CXCL8 PRTN3 TCN1 CXCL10 BASP1 HSPA1A APOH ELANE MIA3 H1-6 SNTB2 EFHD2 APLP1 GPX3 VWF C1QC PTPN6 PSMA2 NPC2 H2BC18 SAA2 RAB7A TIMP1 S100A8 COL6A3 TF CAPZB MYL6 LPCAT4 CPN2 RHOC STOM GPI ITIH3 VTN B4GAT1 PTMA LGALS3BP TXN ANXA3 MSN HPR CD14 ITIH1 CHIT1 GRN SRGN MNDA RAC2 ENO2 LMNB1 MMP8 HBB ARPC4 S100A4 ACTR2 PZP HSPA8 C5 CFH PGLYRP1 FOLR3 PTGDS SLC27A6 LY6H CD5L CFL1 S100A6 APOA4 PNP PFN1 FGA SERPINA3 ENPP2 ATRN

Column: DataSheet_1.xlsx-Data-gene_name
Caption: total of 336 peptides matching Uniprot identifiers were found in the CSF (Figure 1, **Supplementary Data 1**)  Click here for additional data file
Genes (280): VIM CHIT1 C3 TF GPI ATRN SNTB2 TMSB4X KLKB1 ITIH4 CAT RNASE3 CD177 TALDO1 C7 CDA CFB PRDX2 ARPC1B APOA1 CFI HPR CDC5L CD5L NPC2 FAM81B S100A9 CTSD RHOC CRISP3 HPX SERPINA6 C4B RPS27A TPI1 CP MPO LPCAT4 ENPP2 PTPN6 OLFM4 S100P SRGN C1QA APOA4 G6PD APOA2 PLTP GSTO1 TIMP1 CFH B2M ABCB6 PGK1 C8B SLC27A6 ACTN4 CD44 FGA TCN1 MIF HP PTX3 PGLYRP1 PTMA HRG IGFBP7 SERPINA3 NCAM1 MIA3 BASP1 GSTP1 FBLN1 PEBP1 H2AC18 H1-5 C9 ALB SERPINA7 CAPZB EFEMP1 PSMA2 SERPINA1 H3C13 IGLL1 C1QB ANXA1 VWF GAPDH ACTR2 C1QC PON1 HSP90AA1 ANXA5 S100A11 CAMP C4A SERPINF1 TKT PRTN3 RBP4 IGLL5 C6 HBA2 CRK NAMPT BANF2 C4BPA LMNB1 RAB7A VTN ARG1 AGT AZGP1 PKM S100A12 PGLYRP2 MYH9 PADI4 YWHAZ AHSG C8A LDHA CLEC3B LYZ GYG1 CLU ARPC4 APOD KNG1 LGALS3BP SERPIND1 KLK6 FCGBP PSAP APLP1 CD14 HMGN2 ALDOA LRG1 AZU1 FGG DEFA1B CAP1 C1R PTGDS CA12 SERPINB10 FN1 GC IGFBP6 AFM LCP1 SERPINC1 CRP MNDA ITIH3 IQGAP1 HBB CST3 ARHGDIA PNP VASP RETN ENO2 ANXA3 LGALS1 CA1 GCA ARPC5 SCG3 F10 ORM2 APOE S100A4 PSMA3 JCHAIN COL6A3 RAC2 TTR GDI2 SERPING1 ACTC1 SLC4A1 GLRX YWHAB CPN2 C8G CHGA SERPINA2 PLG PGD A1BG AMBP TXN HBD FOLR3 SHBG SERPINF2 CA2 CHI3L1 SAA2 ORM1 F2 S100A6 RNASE2 LY6H APOH PPIA GPX3 B4GAT1 CLC ACTN1 H3C7 LAMP2 LTA4H DCTN1 ARHGDIB RAP1B GSN ELANE APOC1 FBP1 HMGB2 DDX55 MMP8 CORO1A CXCL10 OGN CALM1 ACTB CNN2 FLNA CFL1 H1-6 ERN1 SPP1 HSPA1A CHL1 LBP ITIH2 CXCL8 DDTL CTSG CHI3L2 DKK3 LCN2 CHGB C2 ITGAM PROS1 MSN PZP H4C14 CD22 BPI C5 APCS ACTBL2 C1S SAA1 CD163 PFN1 ANXA6 PGAM1 S100A8 A2M ITIH1 APOB HNRNPCL4 ENO1 H2BC18 FGB STOM MYL6 HSPA8 EFHD2 MMP9 GRN LTF
